Paper: PMC13597168
Source: Rummagene, which extracts columns of genes from supplementary tables. Genes are given as human symbols even where the study used another organism, and not in the table's order.

Column: JHA2-7-e70389-s001.xlsx-Supplemental_Table_1-Supplemental_Table_1_Molecular_characteristics
Genes (85): RAF1 CREBBP NPM1 KDR MYCN PAX5 CALR ZMYM3 RET FLT3 GNAQ KDM4C PDGFRB PTPN11 MAP2K1 BRAF ASXL1 MET DNMT3A IL7R NOTCH1 PPM1D SH2D1A CSF1R NCOR2 FGFR2 EP300 JAK2 CBL MTOR PDGFRA H3-3A MSH6 USP7 H3C2 TPMT ABL2 ACVR1 CCR5 TERT SMO ASXL2 CDK4 IDH2 STAT5B SETD2 HRAS CCND1 MPL HDAC9 FGFR1 ERBB4 SETBP1 FBXW7 ERBB3 FASLG EGFR CIC MAP2K2 KIT ABL1 SH2B3 JAK1 MYC RHOA NRAS EZH2 AKT1 IDH1 KRAS GATA2 CTNNB1 CSF3R CRLF2 FGFR3 JAK3 NT5C2 DAXX ESR1 CCND3 ERBB2 ALK STAT3 GNA11 PIK3CA

Column: JHA2-7-e70389-s001.xlsx-Supplemental_Table_1-Unnamed_2
Genes (28): CDK6 JAK1 MET FGFR1 IGF1R PDGFRA PIK3CA CDK4 MDM2 ALK FGFR2 ABL2 KIT FGFR3 ERBB2 FGFR4 ERBB3 JAK2 BRAF MDM4 JAK3 EGFR KRAS CCND1 MYC MYCN GLI2 GLI1

Column: JHA2-7-e70389-s001.xlsx-Supplemental_Table_1-Unnamed_3
Genes (44): PSMB5 CHD7 CDKN2B RB1 CDKN2A GNA13 XIAP TCF3 PRPS1 TP53 ID3 PTCH1 MYOD1 TET2 KMT2D CEBPA ARID1B DICER1 SUFU RUNX1 ATRX EED GATA3 APC WT1 PTEN GATA1 NSD2 FAS IKZF1 SMARCA4 SMARCB1 EBF1 SOCS2 PHF6 NF1 CRLF1 DDX3X TSC1 KDM6A NF2 TSC2 ARID1A SUZ12

Column: JHA2-7-e70389-s001.xlsx-Supplemental_Table_1-Unnamed_4
Genes (91): EWSR1 MN1 DUSP22 NSD2 ZNF384 NR4A3 LMO2 KMT2B CIC NCOA2 MYBL1 SSBP2 CCND1 GLI1 MYB USP6 TFE3 AFF3 NOTCH4 PDGFRA STAG2 PLAG1 NUTM1 PAX3 FGFR1 MECOM MLLT10 CRLF2 PAX5 NOTCH1 NPM1 FGFR2 ALK FUS PDGFRB NCOR1 TSLP RET NOTCH2 KAT6A KMT2A NUP214 BRAF ZMYND11 KMT2D GLIS2 ABL2 RARA JAK2 BCOR YAP1 UBTF CSF1R ETV6 EGFR NTRK1 FOSB STAT6 NTRK3 RAF1 MYH9 MAML2 TCF3 ROS1 RELA RANBP17 TP63 SS18 BCR NUTM2B BCL11B FGFR3 TSPAN4 NTRK2 CREBBP KMT2C TAL1 PAX7 MEF2B CAMTA1 PDGFB MYH11 FLT3 RECK RUNX1 MAN2B1 MRTFA MET HMGA2 NUP98 ABL1

Column: JHA2-7-e70389-s001.xlsx-Supplemental_Table_1-Unnamed_5
Genes (9): BCL2 MYC IGF1R MYCN FGFR1 MET FGFR4 TOP2A BCL6
